Paper: PMC10185895 (part 1 of 2)
Gene lists read by software from the paper's tables and supplementary files (Rummagene). Names were converted to human gene symbols, whatever the organism studied; row order is not kept.

Column: Table3.docx-1-Attribute
Caption: Click here for additional data file
Genes (17): ARCN1, PRRC1, GUSB, PPM1K, USP14, TXNDC11, HSPA5, SEC23B, SELENOK, DERL3, UAP1, EIF2A, SDF2L1, PSMC2, C6orf62, PTPRF, EIF5B

Column: DataSheet2.xlsx-Sheet1-Unnamed_2; DataSheet10.xlsx-77-chronic-Unnamed_1
Caption: Click here for additional data file
Genes (65): HERC1, PRRC2B, FOXP1, PRDX1, SEC23B, ANXA5, UBN2, SEC61B, SERP1, ERLEC1, STBD1, ZBTB32, SEC22B, CIMIP2A, USP14, JMJD6, CYP1A1, RELN, GNPNAT1, INTS14, CMPK2, HSPA5, UAP1, CRY2, SERPINF2, CNBP, PEX10, HYLS1, PPM1K, RBPJ, PRR14L, ARCN1, TXNDC11, HDAC4, SEC61A1, NMRAL1, BET1, PSMC2, PTPRF, OIT3, RC3H1, C6orf62, SEMA6D, EIF2A, SSR1, YPEL1, DERL3, TKT, TAT, PRRC1, PTPRG, SELENOK, HERPUD1, SESN1, IGF2R, SALL1, LARP4B, GMPPA, EMG1, CEP68, EIF4H, SDF2L1, BATF3, GUSB, EIF5B

Column: DataSheet9.xlsx-Sheet1-Unnamed_2
Caption: Click here for additional data file
Genes (2195): CCT8, FN1, MBOAT2, DOCK4, SWAP70, ABCC1, MPP1, ATP5MK, DBI, TAX1BP3, LPIN1, NDUFAF4, IFT20, MAP3K13, PCNX4, CDV3, KBTBD11, POLA1, SMOC2, ATP5PD, IBA57, RABL2A, SORL1, ALG12, PEX10, NLGN3, ECPAS, ABL1, HMGB3, TANC1, FRRS1, SEMA6D, MCF2L2, CD2AP, F11, MYCT1, CMTM4, KDM5A, FREM1, RNF111, MYH11, ATP11C, PPP1R3E, PDGFRB, IKBKB, MIB1, RAMP2, POLR1B, SIKE1, TMEM87A, ATP5PF, CLCN3, PIGR, SUN2, TMCC3, RARRES1, CEP85L, NDUFAF2, COX16, B2M, NFKBIA, YAF2, ENTPD5, PDXK, TRIP12, GLS2, ZBTB5, SEMA6A, CACNB1, IL31RA, LPGAT1, AP2M1, SH3BGRL2, EPN3, ABCA5, GLP1R, KLHL4, SKIL, RAD54L2, CDC37L1, ATP8A1, AFAP1L2, FAM13A, LRRC38, SDF2L1, TBC1D2B, EIF3A, TCEA1, VEZT, ADGRL4, AHCY, ARF1, PRDM1, STXBP6, LRRC8C, WNK1, RAP1GDS1, UTRN, CACHD1, LPIN2, PPP1R3C, SEC22B, CRP, CCDC18, HNRNPA2B1, DLST, OSBPL1A, TTC7A, POSTN, ADAMTS19, SSB, NUDCD2, CHTF8, NENF, VAT1, TADA3, CUL5, SEC62, XDH, CYP2U1, SLC25A25, NIPA2, YEATS4, RAMAC, TRAM2, KAT6A, MGST3, MSTO1, ATRX, LINGO3, RIT1, LAMC1, DDOST, TXNDC5, SRP14, RMDN1, TRAF1, CD38, VIRMA, STBD1, C2CD5, TKFC, MRPS25, YPEL1, SYNJ2, PKD1, TRMT10A, SPNS2, MTMR6, NIM1K, SEC61B, EXOC6B, EXOC6, SKA2, ZNF618, PARP16, USP34, R3HDM4, RNF168, NME3, XYLT1, ASB9, NDUFAF7, UPF3B, CIMIP2A, TMEM26, CAB39L, STARD8, SNF8, SFXN4, SLC38A4, UBE2O, UNK, UBXN2A, CACYBP, MRPL58, FGD4, EIF2B1, PNKD, DGKD, BET1, HECW2, PEPD, MTR, COPB2, SMG7, KRAS, SNRNP48, PNISR, GFM1, MAPT, ZNF592, LCORL, SPG11, NUP35, SLC39A9, FAM234A, LINGO1, ETV3, ACBD6, MLXIPL, FOXN3, PTPN14, LRRC3B, PSME3IP1, TMEM59, RASA3, ATL1, RTF2, RBKS, ASF1A, TMEM231, NOTCH1, TRIM9, ABCC5, RALGAPB, ARGLU1, NFATC3, STARD13, ADAMTS4, EIF2A, U2SURP, MCF2L, PAK3, TMEM266, AKAP11, RTCA, RARB, CCSER1, BAG4, SPDYA, ABAT, HDDC2, PHF21A, NUP50, CCND1, AIMP2, AASDHPPT, UFM1, TINAGL1, TBC1D31, CREM, NUBP1, C10orf88, PPP2CB, KAT2A, KDM8, MED6, FUCA1, DIAPH2, CDK3, ANKRD52, CTDSP1, CNPPD1, CD200, PSMA7, AMOT, PSMC6, NME7, ARL5B, DHCR24, CYLD, C1orf232, PSMC2, CITED2, CLUH, CHST15, CHLSN, SRSF5, CREBRF, BUD31, PON1, CD248, RPS3A, TSC2, PRMT9, SYF2, DDX47, CBY2, RNPS1, SLC7A2, COPB1, TMEM94, CCDC157, SUGT1, LZTR1, OSCP1, MBL2, NQO2, NKAIN4, EIF2B3, KIF9, GC, TCF3, GNPNAT1, ZBTB32, ARHGAP12, SGMS1, ZNF366, UBE2Q1, COPS5, NELL2, ABCC8, PARD6B, USP2, HEATR5B, STAG2, ABHD4, SEMA5B, UNC5C, SUGP2, MTMR10, PALMD, GTF2F2, PPP1R16B, TAOK3, DARS1, DIO2, DDB2, CTNND1, PGM2L1, ARHGAP11B, RYR3, MCOLN2, NOX1, ARHGAP40, DCTD, ZWILCH, ARPP19, SELENOT, TANK, LAMTOR5, LYZ, C3, RPRD1B, POLR2B, KBTBD8, DHCR7, ALCAM, GJA3, EGR1, ZC2HC1B, GMPPB, MCC, DRG2, ANKRD9, CRBN, CD47, SETD7, TMEM53, KIF3B, KLHL7, SEPTIN10, ADH6, LMTK1, FBXO8, HAUS2, SORCS2, FOXK1, HIPK2, METTL21C, RASGRP3, GOLGA3, CNDP2, SDAD1, CHCHD1, LRRC75A, PRIM2, QKI, SCN4B, NFE2L1, COPE, MTREX, CNOT1, TAOK1, CEP70, ACSBG2, LYSMD2, ST6GAL2, SOAT1, GLRX5, TPRG1L, MBTPS1, LRRTM4, BCR, CNST, AUTS2, DDX17, PTRHD1, LRP6, UBAC2, EIF2S3, RNF166, QRICH1, MYLK3, ATXN10, JMY, WASHC4, HEMK1, IDH2, LSM6, NR6A1, INO80D, PDZD2, ITPRIP, FANCG, PNPLA3, LAMP2, GAN, PTPN5, TBL2, BCCIP, MRPS7, LARP4B, LRRC34, EME2, KRT24, TEX10, NDUFV3, HKDC1, ZSWIM5, SRBD1, TMED3, SLC25A6, RBFOX2, UTP6, MCCC1, C18orf21, ODF2L, SMCO4, UBL3, UBE4B, OVCH2, KIN, FAM110C, SAP18, CSDE1, PSMA3, COLEC12, LDLRAP1, SIN3B, SLC41A1, CCM2L, PSKH1, ARPC5, PHKA1, NDUFB1, EML4, AQP1, HSPA8, BATF3, BLOC1S5, TCOF1, FCHSD2, ATP9A, IWS1, LRAT, DDX55, PTPRB, TRPC4AP, WDR24, EEF2K, DDX3X, PRRC1, ATP5F1C, APBB1IP, CTNNA1, ANKS1A, MRPS5, FMNL2, PIGO, CEMIP, EIF4A3, GPRIN3, PCSK6, TSLIG3B, FBXO44, SPRY3, RAB3IL1, SERPINA10, TMEM120B, F8, TNFRSF10B, IRS4, PIK3IP1, VPS13C, PCNP, EMC1, TIPIN, SNRPD3, CILP, RPL6, HSPA12A, LYAR, FLT1, SERINC3, XRCC3, TESK2, SLC27A4, KCNH4, PSTPIP1, LCOR, MYB, SULF2, NAA20, ACOT11, SNRPF, RAB11FIP3, UBAP2L, SLC25A47, CEBPB, TFPI2, SEC23B, TECPR2, TMEM9, RPAP1, PCDH1, RNF145, GINS1, NKIRAS1, CALML4, LYG2, PSMB2, DACT1, STAMBPL1, KTN1, CAPN15, OLFM1, TMEM14A, CARMIL1, ASMTL, SLC16A10, PDK4, DTX4, SESN3, HNRNPM, HNRNPA3, PLEKHH1, TOMM70, FBXO11, ZRANB1, UQCR11, DNAJC2, STAT5A, TRMT61A, PSMC1, MAP4K4, C1QTNF5, TSPAN3, PDLIM5, SRSF11, PCBD1, ACAA2, HHIP, RFT1, PHTF1, HOXA5, IGF2R, GTF3A, SPTSSA, OAF, SEC14L1, ZNF414, PDK1, BMS1, AP3M1, SLC44A5, KANSL1L, TICAM1, BCAS2, EEF1A1, SIK3, NT5E, KIAA2013, NELFA, VPS37A, POLR2E, FASN, VKORC1L1, NMT2, INTS3, RAD51D, NDUFB9, IFIT5, ASXL2, AHSG, PLXNA2, AGA, HSD17B4, MYO9B, FEM1A, CAPSL, TM4SF4, MFF, APBB1, AP1M1, NBEA, SETX, TARDBP, MRPL46, LHFPL2, ARHGEF17, TRPV2, CLIP4, IMMP1L, ERLEC1, MKRN2, CLK4, CARF, GMPPA, CCNL2, MPHOSPH8, FCF1, HECTD1, TGFBR3, SH3RF3, LYN, ADRA1B, ANKRD54, EPS15L1, CCT6A, NUP205, IPO5, INKA2, RBL2, RANGAP1, PCSK2, TXNRD2, USF3, DNM1L, DENND5A, LIPA, USP38, EFR3B, F2RL2, FGGY, OASL, PAFAH2, ECHS1, PHKG1, CHST7, GUCY1A2, MIF4GD, CCDC85C, NEK6, RELN, TPR, CDH4, SIX4, UQCRHL, LRCH3, SALL1, CHCHD3, CLINT1, ANGEL2, AMDHD1, COQ5, BPHL, CRTC1, ARL1, BEND7, SLC7A5, RMND1, FAS, DAZAP1, THOC3, TPP2, NDUFAB1, AHSA1, CTBP2, NRXN1, TEK, FOXP1, PSMD12, PLEKHG1, CEP44, PBLD, PREP, HTT, ACSL4, PLK2, NUBPL, SERPINF2, OSTC, DUSP15, PSMC3IP, ZC3H18, ZBTB41, PEMT, PCDH19, INPP4A, MRTO4, PRPF38A, COMMD1, NCKAP1, PPM1K, QNG1, C15orf61, KANK1, SLC25A30, COPG2, UBE2H, PELI3, ABCD4, RGS5, ITGA2, PTPRG, C12orf43, SNAPIN, G6PC1, CNBP, TP53RK, ZBTB7A, EVA1B, PGP, LNPEP, DOHH, B4GALT3, CYB5B, LZTS2, TYW2, HPCAL1, C6orf62, COG3, ESRRG, SRP54, RAB3GAP1, CRY2, LMBRD1, OTUD7B, GM2A, NAT10, PPFIBP2, TRAF6, SSR1, GPR146, NUP88, ZNF277, PRRC2B, CASP8AP2, FBXO31, MID2, DGKQ, PDIK1L, AADAC, CYP1B1, CHMP6, FUBP3, IDS, UFL1, DHODH, OSBPL5, GSS, LRRC41, SCO1, TMEM164, LSM4, TPRA1, LRRK2, STK10, CASP6, ANK2, TAF12, MAGOH, UBE2I, TRA2A, CAST, SLC25A5, NUBP2, ETS2, CIAPIN1, HSP90AB1, CELF1, BAAT, CCDC50, SOD1, MBTD1, DDX5, UGGT2, TUBGCP5, G0S2, BNIP1, USP13, ZDHHC3, SESN1, ACKR2, MSLN, METTL23, ATIC, BRD10, CDC42, FUNDC2, CECR2, RAD51B, MRPS23, TSPAN4, MCTS1, GSE1, ALKBH8, FNIP1, EIF3M, ACBD5, PODXL, HK3, SZT2, EIF3J, RIPOR1, RUBCNL, BRD7, RAB2A, DDX18, LMBR1, PRSS23, LRPAP1, CLK1, OIT3, SIRT6, BRCA2, SLC22A23, PES1, NEURL1B, PUS1, KMT5B, PRIMA1, PPP1R9B, SMIM19, BCL9L, PDE7B, SNRNP200, ATP5MC3, INTS14, DRC4, MRTFA, SLC6A6, DCTN6, MRPS26, ELF3, FH, SH3RF1, ARFGAP3, STC2, MZT1, PLXND1, ATXN7, FZR1, BCO1, BMP6, SNRNP27, GAS6, SDCBP, RHOJ, MMS22L, CENPS, VIM, PPP1R3B, PRPF39, COXFA4, CHAF1A, MEF2A, MCAM, CCNE1, PPP2R2B, MRPL18, LEMD2, ANKFY1, TRAPPC11, ANGPTL3, AGL, CALCRL, PLAGL2, SUMO1, NSG1, KDR, WDR12, HDAC1, ZMPSTE24, TAT, BLMH, SH2D3C, TBC1D32, MIDEAS, ROGDI, CPT1A, PITPNA, ACSF2, CETP, ZSWIM7, FUS, EIF5B, CYCS, SLC39A13, TBC1D5, DNAAF2, SEMA4B, ZNF410, SLC4A1AP, PPIF, GGACT, PLBD1, NAALADL2, TBC1D23, MTOR, UST, IP6K2, FGF2, ASCC3, RPUSD1, PTPN1, HMGCS1, NUS1, SCYL2, SNN, RBP5, MNS1, JCAD, APLP2, CFLAR, PSMA4, ORC2, PIKFYVE, FANCA, PSMG3, IQCK, TCP11X2, STEAP4, SEC63, DYNLT1, COL13A1, NINJ1, UQCRQ, ADAMTS7, ZDHHC6, FBXL20, GAB1, C8B, REEP5, NSUN4, ATP6V1C2, ABCA1, S100Z, PANX3, CGN, MFN2, PRELID1, LYPLA2, RRAGD, FAP, PHACTR2, GPLD1, TNKS2, ARPC5L, TSC22D1, AURKAIP1, RNF44, MAK16, FGD6, POF1B, FKBP8, ZBTB11, BTBD1, YIPF5, PABPC1, COMMD8, EP400, CMPK2, TRMT10C, CSNK1A1, RPS24, NSMCE1, CTTNBP2NL, XRN1, MLEC, NRK, RPS13, UBFD1, PSMD7, SNAP23, RBX1, CYP3A5, LRRC8A, TMOD3, FRMD6, XPO1, CTSB, ATP5PB, DAAM2, TSHZ3, SMCR8, CSF3, SACS, IFT54, SNRNP25, WDSUB1, CXCR4, ZNF423, RPS6KA5, SLC16A4, FAM199X, IQSEC3, TYK2, FGD5, TKT, ZC3H11B, VCL, CCT4, ILK, EIF4G3, RPL27A, SELENOK, KDSR, ETS1, ACSL1, ACOT8, ORMDL1, GPR183, RB1CC1, NSFL1C, ARPC2, BTAF1, PIGY, RWDD2A, OPN3, CROT, HIVEP2, PDE4D, UVRAG, THRAP3, CLIC5, LAP3, YWHAH, USP22, PCNX1, ITIH5, LIFR, TXNDC11, PRRG4, PPID, ANKS3, WWP2, SFSWAP, GPX4, ATP13A2, HNF1A, PPP1CC, POLE, HCFC2, USP8, NDUFA5, SUMF2, SNAP47, HM13, RNF123, PAN2, ABCG2, AREL1, AMER1, SGK1, GAREM1, QTGAL, CPD, LRR1, ZNF362, TNPO1, TSPAN8, DENND2A, TFAM, TCERG1, ADGRG6, RAB22A, TMED10, SH3BP4, ADAMTS5, RCHY1, SLC25A17, DLL1, SOWAHC, BCAT1, SELENOS, H3-5, RWDD1, SEC61A1, ABRAXAS1, TPI1, LLPH, BMP5, CD9, KPNA5, MAN1A1, DDX42, NDST1, RCBTB2, PCF11, TMPRSS6, SMARCD2, RP2, MAGT1, SLC38A10, SIN3A, GOLGA1, NBR1, HSPA5, TTL, ITPA, PANK2, KCNJ8, RAD51, OGT, PRPS2, EEA1, PRELID3B, VTI1A, SEC13, COX6C, CLMP, JMJD6, TBCCD1, ATP6V1E1, CRIP2, TSPAN2, ACER3, GGA3, CRAMP1, HSPE1, ALG2, MAPKAP1, PNN, DHRS3, DNAJC18, SGF29, BPGM, BET1L, MYO1C, ZRANB2, DMD, EP300, LYVE1, RRP12, AARS1, COMMD3, DDX1, PCMTD1, SYNM, TIMM17B, SMU1, NSUN3, SSRP1, HSPH1, RAB7B, LZIC, SNU13, TXNDC17, MRPL44, ARRDC4, TAF4, CZIB, SNAPC5, UNC79, ISCU, KLHL2, CSTB, IGFBP2, KLF12, NHS, HSPA4L, SH3PXD2A, FAM177A1, TRADD, TIAM1, SPRED2, PRPSAP2, PSEN1, RUSC2, CCDC82, DAB2IP, METTL2B, DNAJC15, TUBD1, PPP1R12B, NXPE3, IARS2, ARF6, NPL, KIF2A, SLC11A1, THYN1, BCL2L15, B4GALT7, PAQR9, UNC45A, CHRDL1, NDUFB3, CRHR1, GPATCH11, POLR2C, UBN2, PLXDC2, LMNA, SAAL1, MC5R, SLCO2A1, RELCH, GATA2, CISD1, ILKAP, ITGA8, CCT2, SNX25, NMRK2, ACTL6A, MRPL48, COX5A, ARHGAP6, GATA4, FKBP14, SENP5, ZMYND8, NGLY1, CEP170, LOXL4, CARS1, RXFP1, EFCAB14, SRSF1, ACAT1, DOCK10, LRRC39, CEP95, UCHL1, MRPL39, ARHGAP28, DNAJC12, CPED1, RPN2, GCLM, RPN1, MAPRE2, FAM114A1, EAF2, HBS1L, MADD, EXT2, CLIP2, CENPQ, DNM1, RILPL1, FNBP1, NHLRC2, MAPK4, SDR16C5, MAST4, CCNK, KIF1B, SLC6A4, PSAP, USP53, SPPL2A, TMED2, FAXDC2, GYPC, SRR, MDM4, GJA4, GPN3, PTPN21, ETNPPL, DUSP28, SLC30A6, MBNL2, SNRPA1, OXSR1, UMPS, VWF, SCAF8, GALNT12, FAM222A, SH3TC1, TGFBR2, UAP1, ADAMTS15, H2AZ1, VSTM5, TMEM97, SULT4A1, OPHN1, CSRNP2, NEDD9, PAN3, ARCN1, NPTX2, DDHD1, VEGFA, PHLPP1, MAD2L1BP, EHD3, ATP2B1, GEMIN6, RAF1, GIPC2, SGSM3, MFN1, CALHM2, FKBP3, U2AF1, STK17A, ATF4, NDUFB5, CPEB2, REPS2, DGCR2, WLS, TGFBI, TRNT1, MEST, ARHGAP31, CEP68, BMF, PALM, ATXN1L, ZCRB1, SRRD, AQP3, DNAJC3, UCHL3, TMEM255A, APOC3, ARHGEF18, HMCN1, IKBKE, ZDHHC9, SLC35D1, DLL4, SF3B6, NRIP1, SSBP1, SEC11C, DPY30, F10, SGCE, PHYKPL, ZFAND2A, ARFRP1, SLC16A7, LRFN5, TDP1, PLD1, RLF, TP53INP2, INTS2, ODF2, PTH2R, SUPT6H, TF, TET2, UBQLN1, SLC25A29, POLR2F, ABCG8, TTC14, SKI, NSD3, IFNGR1, ERH, SAP30BP, GOT1, NUDT5, MRPS22, EXO1, OLFML2A, ADGRA1, SPIRE2, PALD1, CC2D2A, TAF13, ATP5MC1, CINP, PRDM11, PLS3, COX17, UCHL5, ENDOD1, SDHA, ELP4, RIN2, SPRY2, SMPD4, DUSP16, PFKFB4, SLC38A6, PTCHD1, ASH1L, DNAJB4, FBXL7, TMEM119, SLITRK2, KLHL11, C11orf52, PGAM1, NEURL1, CASP9, COX4I1, STEAP3, MARK1, SLC25A19, UPF1, SAR1A, LRP5, MMP11, RNF152, SDK2, RABGAP1, NF1, YWHAB, TMEM123, FICD, CYP4V2, UBE2F, HNRNPH3, GFUS, APPL1, PSMG2, TMEM183A, DLC1, TLL1, SNX17, TRABD, SUPT7L, DCXR, BMP2K, ITPR2, PRKN, FAM43B, ACSBG1, NDUFB10, MUSK, NCKIPSD, BCORL1, EML6, PCYT1A, MASP1, MTHFS, SNTB1, NUAK1, MCFD2, MKNK2, THOC7, RASAL2, DPYD, GLRX3, CDC14A, NNT, HSD17B12, DNAJC19, SNX8, TPST2, HMGXB3, PHIP, ZDHHC14, OBSL1, PLA2G6, SPR, LOX, GLT1D1, PSMD6, PLAU, MYH15, GPAM, DNAJC24, ARL6IP4, ABCA10, FRY, MAFF, SETDB1, MGST1, DZANK1, PURA, RUFY1, NOVA1, LSM1, IQGAP2, LSM14B, CLDN5, ZNF654, TGFBRAP1, RBM45, TIA1, EMC3, ISCA1, TATDN1, SMAD9, LPP, MED13, HYLS1, EGLN3, ARID3A, APOO, FZD4, VEZF1, SNW1, TMEM204, PDE3A, STON2, NR1H4, ARPC3, HAGH, TRIO, SNAPC1, GUCD1, LAMP1, SETD6, NRP2, ORC4, TOM1L2, EXOSC8, RBMS3, CDC42BPB, HIVEP1, OLA1, TMEM37, CGNL1, PREX1, TAF15, MIX23, VBP1, ADAMTS12, CORO1C, MPP4, LCP1, ADAM23, VTI1B, GFRA1, LEF1, RGS4, VCF1, ALDH5A1, EIF4H, CCBE1, NOP14, C17orf75, TLCD1, ANKRD44, POLR2L, MED4, GPSM2, NMRAL1, YARS2, GYS2, CDS2, TMEM254, PHLPP2, FGFR3, LMO7, GREB1L, ENO4, ZNF385B, NOTUM, F13B, NUCKS1, OCIAD1, ZNF326, CLN6, EYA3, AGAP1, CDC42SE1, P2RY1, NT5C2, TOR3A, LEAP2, RAPGEF2, USP16, CAMSAP2, FKBP15, COPS4, ATP2B4, OSBP2, PISD, TSLIG3A, RBPJ, RPF1, LPCAT3, ZBTB37, SEMA4G, PDCD5, DAAM1, CIAO1, SHPRH, BCLAF3, MMP16, HELLS, ANPEP, DRC2, BTF3L4, AMPD3, IL13RA2, C12orf75, FANCL, TIE1, URB1, ZFP92, TOMM22, PRDX1, PMP22, SCUBE2, SUSD6, SMARCA1, DYSF, RBM22, ANKIB1, CNPY3, MAPKAPK2, MYSM1, SUCLG1, KCNT1, GORASP2, PLXNA1, PNPLA7, DENND1B, RFX3, GPR107, EXOC3L1, SEMA6B, MIEN1, FIGNL1, MED31, PRR14L, SS18, CLEC16A, GTPBP10, PPIB, B3GALNT2, NUTF2, DGKE, HAL, NCKAP5, ST3GAL3, TXNDC9, TP63, CALM2, MCF2, PLEKHF1, HDAC4, CYP1A1, TTPAL, FAR1, MRPS18A, ATOSB, EFNB2, CCDC71, CDR2, ACVR1B, MAU2, WTIP, CCDC167, MED13L, UPRT, NUP85, SLC24A5, DCAF12L2, CTSZ, ARHGEF12, ZNF385C, BMPR1B, SRSF3, SH3GL1, EIF2S1, LY75, DYNLL2, CENPP, CDKN2B, KANSL3, RBM18, KIF13B, NTM, FLT4, PRPF8, HOXA4, GTPBP2, UGT8, SMYD5, SMC4, MIB2, GOLPH3L, TBC1D13, HERC1, SATB1, SRSF2, ENC1, RHBG, POLR1D, SYNPO2, ARFGAP1, KMT2E, LUC7L3, TMEM192, SET, MYH9, TPP1, GPN2, HECA, MRPS11, NCBP2, EIF4E2, ZC3H7B, ATRN, DERL3, NCBP3, RBM33, EIF4G2, TNIP1, SPARCL1, CELA2A, ANAPC4, SNRPC, GALM, DENND1A, ZNF516, JARID2, MRPL22, PSMD10, RHBDF2, EMC6, HYOU1, CA9, DYNLL1, SPCS3, USP44, FAT2, RAB1B, BOC, SMAP1, UBR5, MAIP1, PTPRM, RUVBL1, SGCD, DNAJC10, ETFRF1, TPCN1, MMGT1, NDUFC2, MACF1, TWF1, TRPM2, UBE2E1, SERINC1, SURF4, ARID1B, CCT5, RNF169, NRAP, PUM3, ATP11B, HAPSTR1, WSB1, ALKBH1, UCK2, ALG6, THEMIS, PGAP6, SLC12A2, RTCB, COA6, SMURF2, IGF2BP3, ASAP2, OSBPL8, MT-CO2, MPC2, SPPL2C, GPX1, SARNP, GUCY1B1, NAV2, ATP2A3, ALS2CL, PAPPA, SBF2, GRK5, NUMA1, ZNF365, TRUB2, GPATCH2L, CNTF, SF3A3, OGFOD3, EOMES, KIF3A, ZFYVE1, BMP4, MYO7A, EIPR1, ARPC4, ACSS1, SPIRE1, FGFR4, RHOB, TXLNG, CTSO, AMBRA1, THG1L, USP48, ARNT, AP5M1, MSH2, RIC8B, LRIG1, AAMP, GTPBP1, TTF1, MTIF2, COMMD4, USO1, XPA, CRYBA4, RASD1, GUSB, C1orf198, EZH1, MGAT2, PARPBP, MAP3K3, COPG1, VAV2, PLEKHM3, FANCI, TSG101, KANK4, TRMT13, FBXW2, SERP1, FNDC3A, CDK11B, TCP1, TRIM59, TCF20, POLR3K, GATAD1, RC3H1, MGME1, SAMM50, PDIA5, PHF20, EMG1, RBM26, DNAJC1, FAM133B, SLIRP, BRD1, KLHDC1, RABEP1, GNGT2, CAMKK1, FGL2, SDHD, CCDC12, SCFD1, NOX4, MRPS33, RER1, TMEM214, DYRK1A, LTO1, PEX5, SNRPE, UBAP1, MFSD8, SNX1, NOC2L, CLOCK, SLC41A2, KLF7, APLNR, UBE3D, PSMC5, ABI2, MRPL47, MAPK8IP3, SH3KBP1, WDR53, RHOQ, LRRC59, GTF2E2, ALYREF, NDUFS7, ITPR1, ELAPOR2, UBR1, STARD4, SF3B4, MTPAP, MRC1, LGALS8, MRPS31, SBNO1, ASPG, UBXN7, LRIF1, FBXO34, IL6ST, MMP2, PLIN2, CANX, PITPNB, EME1, CADPS2, RPL39L, ASB3, ERGIC1, SLC26A5, DENR, BCAS3, SOX8, ACP1, TTC1, CDKN2AIP, ANTXR1, TMEM106B, CEP164, SSR3, ILF2, COMMD7, IQSEC1, ASAH1, CRK, RBBP7, MRPS6, NICOL1, TANC2, PROX1, PSMB3, PMPCB, DYNC1H1, ALPL, POLR2H, VWA1, EXOSC7, PPIH, FMO3, LPCAT1, GRB10, AMACR, SSBP3, TBC1D4, ARHGEF9, TGDS, DUSP4, IQGAP1, PAPSS2, PTGS1, ABCB1, RALGAPA1, KRT18, ALDOB, ZDHHC8, ABL2, RRAD, ITPKA, EIF1AX, CLASP1, CHMP5, ARF4, VDAC1, SEC16A, KIF13A, ITGB3BP, TTC28, LDB2, PANK4, AQP9, MRPL23, ABCD3, SRP9, PKN2, ABCC9, MFSD1, ATP2A2, KIAA0513, SHISA5, HMGN1, ALG8, CNP, ZNF207, SIRT1, COL4A2, RILPL2, CPSF4, CDK10, IRAK2, SPCS2, SOCS3, SORD, KIF27, LRWD1, DPY19L3, NUB1, DNAJB14, DNAJC9, LRP3, CRYBA2, PSPH, CHIC2, UBE2K, SF3A2, PSMB4, LGALS2, HDLBP, PSMB7, METTL5, CCNL1, LARGE2, ABTB1, ADSL, RWDD2B, UQCRB, PIGH, LAMB3, ARID4A, RALGPS1, GPALPP1, ACBD3, LSM8, ANXA6, UBN1, COX7B, ACTA2, IRF9, PRKAG3, APP, CMPK1, RMP64, KHDC4, WFDC2, EXOC2, EMC7, TUBB4B, LRIG2, HEG1, LDB3, LXN, EPHA1, ADGRL3, PSMD1, NEK3, COX11, NRDC, PTPRF, UQCR10, NHLRC1, BLVRA, MINPP1, SP3, IPO13, ZFYVE19, NUP42, MRPS9, PUSL1, TMEM41A, SUDS3, MICOS10, TTYH3, HID1, MRPL28, DSTN, VPS50, SNX11, ZFYVE26, RBM48, CSNK2A2, ELOVL2, MRPS14, PTBP1, ANXA5, SCN5A, BMPR2, RUFY3, ACACA, GSN, CRELD2, PRDX3, KIDINS220, SIAH3, HERPUD1, IMPG1, PDE3B, PUS7, STOM, HOXB4, GPD1L, VMA12, CFAP97, SLC9A5, RIPOR3, SYNGR3, BAZ2B, SHOC2, RAN, ARAP3, MRPL19, IPO7, SLAIN2, RBM47, EDNRB, PNPLA8, CRACR2B, PDCL3, ANGPTL4, POMP, DNAJC8, RAB8B, MED17, RNF150, DNAJB9, RPGRIP1L, DHX29, RBBP5, C1orf50, HHEX, PIGBOS1, NELFCD, NIP7, ATG3, RBM3, SDCBP2, VIPR2, NDUFS1, DPM1, PDPR, AKAP17A, PKIG, DNAJA1, RBM17, MPZL1, DOCK5, GTF3C3, DIP2C, MAPRE1, ZMIZ1, CMTR2, ABHD17B, QSOX2, UHMK1, PRP4K, SERAC1, HNRNPU, CANT1, CPEB3, TMEM222, SAV1, DDTL, SLC35E3, F2RL1, PIP4K2B, USP14, KHDRBS3, JAK2, SRPRB, TMTC1, ACTR10, SLC43A2, MEMO1, THRSP, GNB4, S100A10, SLC51A, MRPL51, GDF2, FNDC3B, ANGEL1, ASB5, ZFC3H1, DHX8, GSTZ1, TBP, PNRC2, CEP250, ZER1, ESYT2, AP1G1, CTSV, TTR, VAMP3, FKBP1B, IRS1, PTGER4, POLE3, KLHL24, FAM219A, SERTM1, CEPT1, HSPA13, ACAP2, ERP44, VSTM4, PRKAR2A, CUL3, CENPH

Column: fgene-14-1102136.nxml--One_hub_gene
Caption: identified per module based on the p-values using the “corPvalueStudent” (Supplementary File S5). In **Table 3**  Top five hub genes, Top hub, and One hub genes in significant modules for acute heat stressKDRBET1ITPR2METTL23CCNL2NDUFB1KIF1BGFRA1VPS13C
Genes (9): CDC42BPB, KIF1B, LRRC34, OGT, KDR, PDGFRB, ITPR2, NDUFB1, HSPA5

Column: fgene-14-1102136.nxml--Top_hub_gene
Genes (9): GFRA1, ITPR2, KIF1B, BET1, NDUFB1, METTL23, CCNL2, VPS13C, KDR

Column: DataSheet6.xlsx-Supplementary_file_6-Gene_symbol
Caption: Click here for additional data file
Genes (48): USP14, HERPUD1, PRDX1, GUSB, CEP68, ARCN1, FOXP1, TAT, SSR1, SEMA6D, CRY2, SDF2L1, RC3H1, SEC61A1, GMPPA, HSPA5, HERC1, ERLEC1, RELN, SEC23B, SEC61B, RBPJ, PPM1K, EIF5B, EMG1, DERL3, BET1, PRRC1, TKT, TXNDC11, PTPRF, PTPRG, C6orf62, EIF2A, IGF2R, INTS14, EIF4H, JMJD6, PSMC2, UAP1, SESN1, ANXA5, STBD1, NMRAL1, HDAC4, PEX10, SELENOK, OIT3

Column: DataSheet1.xlsx-SRP268422_A-Gene_symbol
Caption: Click here for additional data file
Genes (33): DNAJA4, CIMIP2A, IL6ST, GADD45G, ERLEC1, HSPA8, HERPUD1, PPM1K, RELN, GNPNAT1, ATP2A2, HSPA5, CEMIP, MT-CO3, HSPH1, HSPA4L, TUBB4B, UAP1, PTPRF, HSPA2, OIT3, BAG3, JMJD6, GMPPA, ABCD4, FZD4, AKR1D1, DNAJA1, CPT1A, MARCO, NECAB2, DERL3, HSP90AA1
